Paper: PMC4865256
Gene lists read by software from the paper's tables and supplementary files (Rummagene). Names were converted to human gene symbols, whatever the organism studied; row order is not kept.

Column: v1.xml-Table_1-Gene_s
Genes (8): AIRE IDO1 IL12RB1 IL22 MBL2 PTX3 RORC STAT1
